Paper: PMC12455829 (part 1 of 5)
Gene lists read by software from the paper's tables and supplementary files (Rummagene). Names were converted to human gene symbols, whatever the organism studied; row order is not kept.

Column: 11658_2025_792_MOESM6_ESM.xlsx-BRG1IP_MLSvsEWS-Unnamed_14
Genes (160): ACTL6A, ACTR3, ADD1, ADNP, APEX1, ARID1A, ARID1B, ARID2, ASF1A, ATL2, ATM, BAZ1B, BCL11B, BCL7A, BCL7B, BCL7C, BICRA, BMI1, BRD4, BRD7, BRD9, BYSL, CABIN1, CAD, CAND1, CAT, CBX3, CBX5, CD47, CDC5L, CDKN2A, CDYL, CEBPB, CHD3, CHD4, CHD7, CIT, CPSF2, CREB1, CSNK1A1, CSNK1D, CSNK1E, CSNK2A1, CTCF, CTNNB1, CUL1, CUL3, CUL4A, CUL4B, DDIT3, DDX5, DPF2, DPF3, E2F6, EED, EFTUD2, EP400, EWSR1, EZH2, FANCA, FUS, GTF3C3, H2AX, H2BC21, HDAC1, HDAC2, HDAC3, HIRA, HMGB1, HNRNPA1L2, HNRNPA2B1, HNRNPC, HSP90B1, HSPB1, ING1, JUNB, KDM6A, KIF14, KIF20A, KPNA1, KPNA2, LMNB1, MACROH2A1, MBD3, MDC1, MED17, MED6, MYC, MYEF2, MYO18A, NCOR1, NCOR2, NF1, NONO, NOP56, NPM1, NR2C2, NSD3, NUCLEOLIN, OBSL1, PABPN1, PBRM1, PELO, PHB1, PHF10, PHIP, PML, POLR1G, POLR2A, POLR3A, PSME3, RAB5C, RAD18, RB1, RBBP4, RBPJ, RCOR1, REEP5, RNF2, RRBP1, RUNX1, SCML2, SIN3A, SIN3B, SIRT7, SLFN11, SMARCA1, SMARCA2, SMARCB1, SMARCC1, SMARCC2, SMARCD1, SMARCD2, SMARCD3, SMARCE1, SMC3, SP1, SS18, SS18L1, STAT1, STAT3, STAU1, SUZ12, TAF15, TENT4B, TERF2IP, TOP2B, TOPBP1, TP53, TRIM25, TRIM28, UBN1, UPF1, VAPA, VIRMA, WDR77, XPC, XRCC6, ZBTB7A, ZMYND8

Column: 11658_2025_792_MOESM6_ESM.xlsx-BRG1IP_MLSvsEWS-Unnamed_15
Genes (144): ADNP, AHCTF1, AHDC1, AKAP8, AKAP8L, ARID2, ARID5B, ATF7, BPTF, CBX2, CDC5L, CEBPB, CEBPZ, CENPA, CENPB, CENPS, CGGBP1, CHAMP1, CTCF, CTCFL, CUX1, CXXC1, DDIT3, DLX6, DNTTIP1, DOT1L, DPF3, DR1, E2F6, ELF2, FOSL2, FOXC2, FOXK1, FOXP1, FOXP4, GATA2, GATAD2B, GLYR1, GPBP1, GZF1, HMBOX1, HMG20A, HMG20B, HMGA1, HMGN3, HOXB4, HOXD11, JRKL, JUN, JUNB, JUND, KAT7, KDM2A, KDM2B, KDM5B, KIN, KLF16, KMT2A, KMT2B, L3MBTL3, LCOR, LTF, MAZ, MBD2, MBD3, MBD4, NFX1, NKX2-4, NR2C2, NR2F1, POU3F1, PRDM10, PRDM15, PRDM2, PURA, PURB, RBPJ, RFX1, RFX5, RLF, RUNX1, SAFB, SAFB2, SKI, SON, SOX6, SP1, SP100, SP110, SP2, SP3, SPEN, SRCAP, STAT1, STAT3, TCF20, TEAD1, TEAD3, TERF1, TERF2, TFAP2A, TFCP2L1, THAP11, THAP4, THYN1, USF2, WIZ, YBX1, YY1, ZBTB1, ZBTB10, ZBTB17, ZBTB2, ZBTB21, ZBTB33, ZBTB38, ZBTB43, ZBTB7A, ZEB2, ZFHX3, ZFHX4, ZFTA, ZNF148, ZNF174, ZNF207, ZNF217, ZNF24, ZNF280C, ZNF281, ZNF292, ZNF318, ZNF384, ZNF512, ZNF512B, ZNF592, ZNF598, ZNF609, ZNF644, ZNF687, ZNF709, ZNF740, ZNF800, ZNF830, ZZZ3

Column: 11658_2025_792_MOESM6_ESM.xlsx-SWISNF_components-Supplementary_Table_5_Proteins_analyzed_in_comparison_between_BRG1_IP_MLS_and_EWS_comparison_1
Genes (36): ACTB, ACTL6A, ACTL6B, ARID1A, ARID1B, ARID2, BCL7A, BCL7B, BCL7C, BICRA, BICRAL, BRD4, BRD7, BRD9, DDIT3, DPF1, DPF2, DPF3, EWSR1, EZH2, FUS, PBRM1, PHF10, SMARCA2, SMARCA4, SMARCB1, SMARCC1, SMARCC2, SMARCD1, SMARCD2, SMARCD3, SMARCE1, SS18, SS18L1, STAT3, TAF15

Column: 11658_2025_792_MOESM6_ESM.xlsx-SWISNF_components-Unnamed_1; 11658_2025_792_MOESM15_ESM.xlsx-SWISNF_components-Unnamed_1
Genes (35): ACTB, ACTL6A, ACTL6B, ARID1A, ARID1B, ARID2, BCL7A, BCL7B, BCL7C, BICRA, BICRAL, BRD4, BRD7, BRD9, DDIT3, DPF2, DPF3, EWSR1, EZH2, FUS, PBRM1, PHF10, SMARCA2, SMARCA4, SMARCB1, SMARCC1, SMARCC2, SMARCD1, SMARCD2, SMARCD3, SMARCE1, SS18, SS18L1, STAT3, TAF15

Column: 11658_2025_792_MOESM7_ESM.xlsx-1_BRG1_IP_MLSvsEWS-Unnamed_2; 11658_2025_792_MOESM7_ESM.xlsx-2_DDIT3_IP_vs_BRG1_IP-Unnamed_2
Genes (287): ACTA1, ACTB, ACTC1, ACTL6A, ACTR3, ADD1, ADNP, AHR, ANGPTL4, APEX1, AR, ARID1A, ARID1B, ARID2, ARIH2, ASF1A, ATF3, ATG7, ATL2, ATM, BAZ1B, BCL11B, BCL6, BCL7A, BCL7B, BCL7C, BICRA, BICRAL, BIRC3, BMI1, BRCA1, BRD2, BRD4, BRD7, BRD9, BRWD1, BYSL, CABIN1, CAD, CAND1, CARM1, CAT, CBX3, CBX5, CCNE1, CD47, CDC5L, CDK19, CDK8, CDKN2A, CDX2, CDYL, CEBPA, CEBPB, CHD3, CHD4, CHD7, CHEK1, CHFR, CHMP5, CIC, CIITA, CIT, COPS5, CPSF2, CREB1, CREBBP, CSNK1A1, CSNK1D, CSNK1E, CSNK2A1, CTCF, CTNNB1, CUL1, CUL3, CUL4A, CUL4B, DDIT3, DDX5, DEPDC1B, DPF1, DPF2, DPF3, E2F4, E2F6, EED, EFTUD2, EGFR, EP400, EPAS1, ERCC6, ESR1, ESR2, EWSR1, EZH2, FANCA, FBXO6, FBXW7, FLI1, FOXE1, FOXO1, FUS, GATA1, GLI1, GMNN, GTF3C3, H2AX, H2AZ1, H2BC21, H2BC8, H3C14, HDAC1, HDAC2, HDAC3, HDAC9, HIF1A, HIRA, HMGB1, HNRNPA1L2, HNRNPA2B1, HNRNPC, HSF1, HSF4, HSP90B1, HSPB1, IKZF1, ING1, IRF1, JUNB, KDM5C, KDM6A, KIF14, KIF20A, KLF1, KLF4, KPNA1, KPNA2, LMNB1, MACROH2A1, MAML1, MARK4, MBD3, MCPH1, MDC1, MDM2, MED17, MED6, MRTFA, MYC, MYEF2, MYO18A, MYOCD, MYOD1, MYOG, NAA40, NCOA1, NCOR1, NCOR2, NEIL3, NEUROD1, NEUROG2, NF1, NFATC1, NFATC2, NFE2L2, NFKBIA, NOAZFP, NONO, NOP56, NOTCH1, NPC1, NPM1, NR1H2, NR2C1, NR2C2, NR3C1, NR4A1, NR4A2, NSD3, NTRK1, NUCLEOLIN, OBSL1, PABPN1, PALS2, PARD6A, PAX6, PBRM1, PBX1, PELO, PHB1, PHF10, PHIP, PIK3R1, PLEKHA4, PML, PMS2, POLR1G, POLR2A, POLR3A, POLR3C, POLR3F, PPARG, PRMT5, PSME3, PTEN, PTGDR, PYHIN1, RAB5C, RAD18, RASSF1, RB1, RBBP4, RBL1, RBL2, RBPJ, RCOR1, REEP5, RELB, REST, RNF2, RPS6KA5, RRBP1, RUNX1, RXRA, SCML2, SETD7, SIN3A, SIN3B, SIRT7, SLFN11, SMAD2, SMAD3, SMARCA1, SMARCA2, SMARCA4, SMARCAD1, SMARCB1, SMARCC1, SMARCC2, SMARCD1, SMARCD2, SMARCD3, SMARCE1, SMC3, SOX2, SOX4, SP1, SPTA1, SRF, SS18, SS18L1, SS18L2, STAT1, STAT2, STAT3, STAT5A, STAU1, STK11, STK11IP, SUMO2, SUZ12, TAF10, TAF15, TBX5, TENT4B, TERF2IP, TOP2B, TOPBP1, TP53, TRIM25, TRIM28, UBN1, UPF1, USF1, USP24, VAPA, VIRMA, WDR77, WWOX, WWP2, XPC, XRCC6, YAP1, ZBTB7A, ZEB1, ZMIZ2, ZMYND8

Column: 11658_2025_792_MOESM8_ESM.xlsx-1_BRG1_IP_MLS_vs_EWS-Supplementary_Table_7_Transcription_factors; 11658_2025_792_MOESM8_ESM.xlsx-2_DDIT3_IP_vs_BRG1_IP-Supplementary_Table_7_Transcription_factors
Genes (1625): ADNP, ADNP2, AEBP1, AEBP2, AHCTF1, AHDC1, AHR, AHRR, AIRE, AKAP8, AKAP8L, AKNA, ALX1, ALX3, ALX4, ANHX, ANKZF1, AR, ARGFX, ARHGAP35, ARID2, ARID3A, ARID3B, ARID3C, ARID5A, ARID5B, ARNT, ARNT2, ARX, ASCL1, ASCL2, ASCL3, ASCL4, ASCL5, ASH1L, ATF1, ATF2, ATF3, ATF4, ATF5, ATF6, ATF6B, ATF7, ATF7-NPFF, ATMIN, ATOH1, ATOH7, ATOH8, BACH1, BACH2, BARHL1, BARHL2, BARX1, BARX2, BATF, BATF2, BATF3, BAZ2A, BAZ2B, BBX, BCL11A, BCL11B, BCL6, BCL6B, BHLHA15, BHLHA9, BHLHE22, BHLHE23, BHLHE40, BHLHE41, BMAL1, BMAL2, BNC1, BNC2, BPTF, BRF2, BSX, CAMTA1, CAMTA2, CARF, CASZ1, CBLL2, CBX2, CC2D1A, CCDC169-SOHLH2, CCDC17, CDC5L, CDX1, CDX2, CDX4, CEBPA, CEBPB, CEBPD, CEBPE, CEBPG, CEBPZ, CENPA, CENPB, CENPS, CENPT, CENPX, CGGBP1, CHAMP1, CHCHD3, CIC, CLOCK, CPEB1, CPXCR1, CREB1, CREB3, CREB3L1, CREB3L2, CREB3L3, CREB3L4, CREB5, CREBL2, CREBZF, CREM, CRX, CSRNP1, CSRNP2, CSRNP3, CTCF, CTCFL, CUX1, CUX2, CXXC1, CXXC4, CXXC5, DACH1, DACH2, DBP, DBX1, DBX2, DDIT3, DEAF1, DLX1, DLX2, DLX3, DLX4, DLX5, DLX6, DMBX1, DMRT1, DMRT2, DMRT3, DMRTA1, DMRTA2, DMRTB1, DMRTC2, DMTF1, DNMT1, DNTTIP1, DOT1L, DPF1, DPF3, DPRX, DR1, DRAP1, DRGX, DUX4, DUXA, DZIP1, E2F1, E2F2, E2F3, E2F4, E2F5, E2F6, E2F7, E2F8, E4F1, EBF1, EBF2, EBF3, EBF4, EEA1, EGR1, EGR2, EGR3, EGR4, EHF, ELF1, ELF2, ELF3, ELF4, ELF5, ELK1, ELK3, ELK4, EMX1, EMX2, EN1, EN2, EOMES, EPAS1, ERF, ERG, ESR1, ESR2, ESRRA, ESRRB, ESRRG, ESX1, ETS1, ETS2, ETV1, ETV2, ETV3, ETV3L, ETV4, ETV5, ETV6, ETV7, EVX1, EVX2, FAM170A, FBXL19, FERD3L, FEV, FEZF1, FEZF2, FIGLA, FIZ1, FLI1, FLYWCH1, FOS, FOSB, FOSL1, FOSL2, FOXA1, FOXA2, FOXA3, FOXB1, FOXB2, FOXC1, FOXC2, FOXD1, FOXD2, FOXD3, FOXD4, FOXD4L1, FOXD4L3, FOXD4L4, FOXD4L5, FOXD4L6, FOXE1, FOXE3, FOXF1, FOXF2, FOXG1, FOXH1, FOXI1, FOXI2, FOXI3, FOXJ1, FOXJ2, FOXJ3, FOXK1, FOXK2, FOXL1, FOXL2, FOXM1, FOXN1, FOXN2, FOXN3, FOXN4, FOXO1, FOXO3, FOXO4, FOXO6, FOXP1, FOXP2, FOXP3, FOXP4, FOXQ1, FOXR1, FOXR2, FOXS1, GABPA, GATA1, GATA2, GATA3, GATA4, GATA5, GATA6, GATAD2A, GATAD2B, GBX1, GBX2, GCM1, GCM2, GFI1, GFI1B, GLI1, GLI2, GLI3, GLI4, GLIS1, GLIS2, GLIS3, GLMP, GLYR1, GMEB1, GMEB2, GPBP1, GPBP1L1, GRHL1, GRHL2, GRHL3, GSC, GSC2, GSX1, GSX2, GTF2B, GTF2I, GTF2IRD1, GTF2IRD2, GTF2IRD2B, GTF3A, GZF1, HAND1, HAND2, HBP1, HDX, HELT, HES1, HES2, HES3, HES4, HES5, HES6, HES7, HESX1, HEY1, HEY2, HEYL, HHEX, HIC1, HIC2, HIF1A, HIF3A, HINFP, HIVEP1, HIVEP2, HIVEP3, HLF, HLX, HMBOX1, HMG20A, HMG20B, HMGA1, HMGA2, HMGN3, HMX1, HMX2, HMX3, HNF1A, HNF1B, HNF4A, HNF4G, HOXA1, HOXA10, HOXA11, HOXA13, HOXA2, HOXA3, HOXA4, HOXA5, HOXA6, HOXA7, HOXA9, HOXB1, HOXB13, HOXB2, HOXB3, HOXB4, HOXB5, HOXB6, HOXB7, HOXB8, HOXB9, HOXC10, HOXC11, HOXC12, HOXC13, HOXC4, HOXC5, HOXC6, HOXC8, HOXC9, HOXD1, HOXD10, HOXD11, HOXD12, HOXD13, HOXD3, HOXD4, HOXD8, HOXD9, HSF1, HSF2, HSF4, HSF5, HSFX1, HSFX2, HSFY1, HSFY2, IKZF1, IKZF2, IKZF3, IKZF4, IKZF5, INSM1, INSM2, IRF1, IRF2, IRF3, IRF4, IRF5, IRF6, IRF7, IRF8, IRF9, IRX1, IRX2, IRX3, IRX4, IRX5, IRX6, ISL1, ISL2, ISX, JAZF1, JDP2, JRK, JRKL, JUN, JUNB, JUND, KAT7, KCMF1, KCNIP3, KDM2A, KDM2B, KDM5B, KIN, KLF1, KLF10, KLF11, KLF12, KLF13, KLF14, KLF15, KLF16, KLF17, KLF2, KLF3, KLF4, KLF5, KLF6, KLF7, KLF8, KLF9, KMT2A, KMT2B, L3MBTL1, L3MBTL3, L3MBTL4, LBX1, LBX2, LCOR, LCORL, LEF1, LEUTX, LHX1, LHX2, LHX3, LHX4, LHX5, LHX6, LHX8, LHX9, LIN28A, LIN28B, LIN54, LMX1A, LMX1B, LTF, LYL1, MAF, MAFA, MAFB, MAFF, MAFG, MAFK, MAX, MAZ, MBD1, MBD2, MBD3, MBD4, MBD6, MBNL2, MECOM, MECP2, MEF2A, MEF2C, MEF2D, MEIS1, MEIS2, MEIS3, MEOX1, MEOX2, MESP1, MESP2, MGA, MITF, MIXL1, MKX, MLX, MLXIP, MLXIPL, MNT, MNX1, MSANTD1, MSANTD3, MSANTD4, MSC, MSGN1, MSX1, MSX2, MTERF1, MTERF2, MTERF3, MTERF4, MTF1, MTF2, MXD1, MXD3, MXD4, MXI1, MYB, MYBL1, MYBL2, MYC, MYCL, MYCN, MYF5, MYF6, MYNN, MYOD1, MYOG, MYPOP, MYRF, MYRFL, MYSM1, MYT1, MYT1L, MZF1, NACC2, NAIF1, NANOG, NANOGNB, NANOGP8, NCOA1, NCOA2, NCOA3, NEUROD1, NEUROD2, NEUROD4, NEUROD6, NEUROG1, NEUROG2, NEUROG3, NFAT5, NFATC1, NFATC2, NFATC3, NFATC4, NFE2, NFE2L1, NFE2L2, NFE2L3, NFIA, NFIB, NFIC, NFIL3, NFIX, NFKB1, NFKB2, NFX1, NFXL1, NFYA, NFYB, NFYC, NHLH1, NHLH2, NKRF, NKX1-1, NKX1-2, NKX2-1, NKX2-2, NKX2-3, NKX2-4, NKX2-5, NKX2-6, NKX2-8, NKX3-1, NKX3-2, NKX6-1, NKX6-2, NKX6-3, NME2, NOBOX, NOTO, NPAS1, NPAS2, NPAS3, NPAS4, NR0B1, NR1D1, NR1D2, NR1H2, NR1H3, NR1H4, NR1I2, NR1I3, NR2C1, NR2C2, NR2E1, NR2E3, NR2F1, NR2F2, NR2F6, NR3C1, NR3C2, NR4A1, NR4A2, NR4A3, NR5A1, NR5A2, NR6A1, NRF1, NRL, OLIG1, OLIG2, OLIG3, ONECUT1, ONECUT2, ONECUT3, OSR1, OSR2, OTP, OTX1, OTX2, OVOL1, OVOL2, OVOL3, PA2G4, PATZ1, PAX1, PAX2, PAX3, PAX4, PAX5, PAX6, PAX7, PAX8, PAX9, PBX1, PBX2, PBX3, PBX4, PCGF2, PCGF6, PDX1, PEG3, PGR, PHF1, PHF19, PHF20, PHF21A, PHOX2A, PHOX2B, PIN1, PITX1, PITX2, PITX3, PKNOX1, PKNOX2, PLAG1, PLAGL1, PLAGL2, PLSCR1, POGK, POU1F1, POU2AF1, POU2F1, POU2F2, POU2F3, POU3F1, POU3F2, POU3F3, POU3F4, POU4F1, POU4F2, POU4F3, POU5F1, POU5F1B, POU5F2, POU6F1, POU6F2, PPARA, PPARD, PPARG, PRDM1, PRDM10, PRDM12, PRDM13, PRDM14, PRDM15, PRDM16, PRDM2, PRDM4, PRDM5, PRDM6, PRDM8, PRDM9, PREB, PRMT3, PROP1, PROX1, PROX2, PRR12, PRRX1, PRRX2, PTF1A, PURA, PURB, PURG, RAG1, RARA, RARB, RARG, RAX, RAX2, RBAK, RBCK1, RBPJ, RBPJL, RBSN, REL, RELA, RELB, REPIN1, REST, REXO4, RFX1, RFX2, RFX3, RFX4, RFX5, RFX6, RFX7, RFX8, RHOXF1, RHOXF2, RHOXF2B, RLF, RORA, RORB, RORC, RREB1, RUNX1, RUNX2, RUNX3, RXRA, RXRB, RXRG, SAFB, SAFB2, SALL1, SALL2, SALL3, SALL4, SATB1, SATB2, SCAND3, SCMH1, SCML4, SCRT1, SCRT2, SCX, SEBOX, SETBP1, SETDB1, SETDB2, SGSM2, SHOX, SHOX2, SIM1, SIM2, SIX1, SIX2, SIX3, SIX4, SIX5, SIX6, SKI, SKIL, SKOR1, SKOR2, SLC2A4RG, SMAD1, SMAD3, SMAD4, SMAD5, SMAD9, SMYD3, SNAI1, SNAI2, SNAI3, SNAPC2, SNAPC4, SNAPC5, SOHLH1, SOHLH2, SON, SOX1, SOX10, SOX11, SOX12, SOX13, SOX14, SOX15, SOX17, SOX18, SOX2, SOX21, SOX3, SOX30, SOX4, SOX5, SOX6, SOX7, SOX8, SOX9, SP1, SP100, SP110, SP140, SP140L, SP2, SP3, SP4, SP5, SP6, SP7, SP8, SP9, SPDEF, SPEN, SPI1, SPIB, SPIC, SPZ1, SRCAP, SREBF1, SREBF2, SRF, SRY, ST18, STAT1, STAT2, STAT3, STAT4, STAT5A, STAT5B, STAT6, TAL1, TAL2, TBP, TBPL1, TBPL2, TBR1, TBX1, TBX10, TBX15, TBX18, TBX19, TBX2, TBX20, TBX21, TBX22, TBX3, TBX4, TBX5, TBX6, TBXT, TCF12, TCF15, TCF20, TCF21, TCF23, TCF24, TCF3, TCF4, TCF7, TCF7L1, TCF7L2, TCFL5, TEAD1, TEAD2, TEAD3, TEAD4, TEF, TERB1, TERF1, TERF2, TET1, TET2, TET3, TFAP2A, TFAP2B, TFAP2C, TFAP2D, TFAP2E, TFAP4, TFCP2, TFCP2L1, TFDP1, TFDP2, TFDP3, TFE3, TFEB, TFEC, TGIF1, TGIF2, TGIF2LX, TGIF2LY, THAP1, THAP10, THAP11, THAP12, THAP2, THAP3, THAP4, THAP5, THAP6, THAP7, THAP8, THAP9, THRA, THRB, THYN1, TIGD1, TIGD2, TIGD3, TIGD4, TIGD5, TIGD6, TIGD7, TLX1, TLX2, TLX3, TMF1, TOPORS, TP53, TP63, TP73, TPRX1, TRAFD1, TRERF1, TRPS1, TSC22D1, TSHZ1, TSHZ2, TSHZ3, TTF1, TWIST1, TWIST2, UBP1, UNCX, USF1, USF2, USF3, VAX1, VAX2, VDR, VENTX, VEZF1, VSX1, VSX2, WIZ, WT1, XBP1, XPA, YBX1, YBX2, YBX3, YY1, YY2, ZBED1, ZBED11, ZBED2, ZBED3, ZBED4, ZBED5, ZBED6, ZBTB1, ZBTB10, ZBTB11, ZBTB12, ZBTB14, ZBTB16, ZBTB17, ZBTB18, ZBTB2, ZBTB20, ZBTB21, ZBTB22, ZBTB24, ZBTB25, ZBTB26, ZBTB3, ZBTB32, ZBTB33, ZBTB34, ZBTB35, ZBTB37, ZBTB38, ZBTB39, ZBTB4, ZBTB40, ZBTB41, ZBTB42, ZBTB43, ZBTB44, ZBTB45, ZBTB46, ZBTB47, ZBTB48, ZBTB49, ZBTB5, ZBTB6, ZBTB7A, ZBTB7B, ZBTB7C, ZBTB8A, ZBTB8B, ZBTB9, ZC3H8, ZEB1, ZEB2, ZFAT, ZFHX2, ZFHX3, ZFHX4, ZFP1, ZFP14, ZFP2, ZFP28, ZFP3, ZFP30, ZFP37, ZFP41, ZFP42, ZFP57, ZFP62, ZFP64, ZFP69, ZFP69B, ZFP82, ZFP90, ZFP91, ZFP92, ZFPM1, ZFPM2, ZFTA, ZFX, ZFY, ZGLP1, ZGPAT, ZHX1, ZHX2, ZHX3, ZIC1, ZIC2, ZIC3, ZIC4, ZIC5, ZIK1, ZIM2, ZIM3, ZKSCAN1, ZKSCAN2, ZKSCAN3, ZKSCAN4, ZKSCAN5, ZKSCAN7, ZKSCAN8, ZMAT1, ZMAT4, ZNF10, ZNF100, ZNF101, ZNF107, ZNF112, ZNF114, ZNF12, ZNF121, ZNF124, ZNF132, ZNF133, ZNF134, ZNF135, ZNF136, ZNF138, ZNF14, ZNF140, ZNF141, ZNF142, ZNF143, ZNF146, ZNF148, ZNF154, ZNF155, ZNF157, ZNF16, ZNF160, ZNF165, ZNF169, ZNF17, ZNF174, ZNF175, ZNF177, ZNF18, ZNF180, ZNF181, ZNF182, ZNF184, ZNF189, ZNF19, ZNF195, ZNF197, ZNF2, ZNF20, ZNF200, ZNF202, ZNF205, ZNF207, ZNF208, ZNF211, ZNF212, ZNF213, ZNF214, ZNF215, ZNF217, ZNF219, ZNF22, ZNF221, ZNF222, ZNF223, ZNF224, ZNF225, ZNF226, ZNF227, ZNF229, ZNF23, ZNF230, ZNF232, ZNF233, ZNF234, ZNF235, ZNF236, ZNF239, ZNF24, ZNF248, ZNF25, ZNF250, ZNF251, ZNF253, ZNF254, ZNF256, ZNF257, ZNF26, ZNF260, ZNF263, ZNF264, ZNF266, ZNF267, ZNF268, ZNF273, ZNF274, ZNF275, ZNF276, ZNF277, ZNF28, ZNF280A, ZNF280B, ZNF280C, ZNF280D, ZNF281, ZNF282, ZNF283, ZNF284, ZNF285, ZNF286A, ZNF287, ZNF292, ZNF296, ZNF3, ZNF30, ZNF300, ZNF302, ZNF304, ZNF311, ZNF316, ZNF317, ZNF318, ZNF319, ZNF32, ZNF320, ZNF322, ZNF324, ZNF324B, ZNF326, ZNF329, ZNF331, ZNF333, ZNF334, ZNF335, ZNF337, ZNF33A, ZNF33B, ZNF34, ZNF341, ZNF343, ZNF345, ZNF346, ZNF347, ZNF35, ZNF350, ZNF354A, ZNF354B, ZNF354C, ZNF358, ZNF362, ZNF365, ZNF366, ZNF367, ZNF37A, ZNF382, ZNF383, ZNF384, ZNF385A, ZNF385B, ZNF385C, ZNF385D, ZNF391, ZNF394, ZNF395, ZNF396, ZNF397, ZNF398, ZNF404, ZNF407, ZNF408, ZNF41, ZNF410, ZNF414, ZNF415, ZNF416, ZNF417, ZNF418, ZNF419, ZNF420, ZNF423, ZNF425, ZNF426, ZNF428, ZNF429, ZNF43, ZNF430, ZNF431, ZNF432, ZNF433, ZNF436, ZNF438, ZNF439, ZNF44, ZNF440, ZNF441, ZNF442, ZNF443, ZNF444, ZNF445, ZNF446, ZNF449, ZNF45, ZNF451, ZNF454, ZNF460, ZNF461, ZNF462, ZNF467, ZNF468, ZNF469, ZNF470, ZNF471, ZNF473, ZNF474, ZNF479, ZNF48, ZNF480, ZNF483, ZNF484, ZNF485, ZNF486, ZNF487, ZNF488, ZNF490, ZNF491, ZNF492, ZNF493, ZNF496, ZNF497, ZNF500, ZNF501, ZNF502, ZNF503, ZNF506, ZNF507, ZNF510, ZNF511, ZNF512, ZNF512B, ZNF513, ZNF514, ZNF516, ZNF517, ZNF518A, ZNF518B, ZNF519, ZNF521, ZNF524, ZNF525, ZNF526, ZNF527, ZNF528, ZNF529, ZNF530, ZNF532, ZNF534, ZNF536, ZNF540, ZNF541, ZNF543, ZNF544, ZNF546, ZNF547, ZNF548, ZNF549, ZNF550, ZNF551, ZNF552, ZNF554, ZNF555, ZNF556, ZNF557, ZNF558, ZNF559, ZNF560, ZNF561, ZNF562, ZNF563, ZNF564, ZNF565, ZNF566, ZNF567, ZNF568, ZNF569, ZNF57, ZNF570, ZNF571, ZNF572, ZNF573, ZNF574, ZNF575, ZNF576, ZNF577, ZNF578, ZNF579, ZNF580, ZNF581, ZNF582, ZNF583, ZNF584, ZNF585A, ZNF585B, ZNF586, ZNF587, ZNF587B, ZNF589, ZNF592, ZNF594, ZNF595, ZNF596, ZNF597, ZNF598, ZNF599, ZNF600, ZNF605, ZNF606, ZNF607, ZNF608, ZNF609, ZNF610, ZNF611, ZNF613, ZNF614, ZNF615, ZNF616, ZNF618, ZNF619, ZNF620, ZNF621, ZNF623, ZNF624, ZNF625, ZNF626, ZNF627, ZNF628, ZNF629, ZNF630, ZNF639, ZNF641, ZNF644, ZNF646, ZNF648, ZNF649, ZNF652, ZNF653, ZNF654, ZNF655, ZNF658, ZNF66, ZNF660, ZNF662, ZNF664, ZNF665, ZNF667, ZNF668, ZNF669, ZNF670, ZNF671, ZNF672, ZNF674, ZNF675, ZNF676, ZNF677, ZNF678, ZNF679, ZNF680, ZNF681, ZNF682, ZNF683, ZNF684, ZNF687, ZNF688, ZNF689, ZNF69, ZNF691, ZNF692, ZNF695, ZNF696, ZNF697, ZNF699, ZNF7, ZNF70, ZNF700, ZNF701, ZNF703, ZNF704, ZNF705A, ZNF705B, ZNF705D, ZNF705G, ZNF706, ZNF707, ZNF708, ZNF709, ZNF71, ZNF710, ZNF711, ZNF713, ZNF714, ZNF716, ZNF717, ZNF718, ZNF721, ZNF724, ZNF726, ZNF727, ZNF728, ZNF729, ZNF730, ZNF732, ZNF735, ZNF736, ZNF737, ZNF74, ZNF740, ZNF746, ZNF747, ZNF749, ZNF750, ZNF75A, ZNF75D, ZNF76, ZNF761, ZNF763, ZNF764, ZNF765, ZNF766, ZNF768, ZNF77, ZNF770, ZNF771, ZNF772, ZNF773, ZNF774, ZNF775, ZNF776, ZNF777, ZNF778, ZNF780A, ZNF780B, ZNF782, ZNF783, ZNF784, ZNF785, ZNF786, ZNF787, ZNF789, ZNF79, ZNF790, ZNF791, ZNF792, ZNF793, ZNF799, ZNF8, ZNF80, ZNF800, ZNF804A, ZNF804B, ZNF805, ZNF808, ZNF81, ZNF813, ZNF814, ZNF816, ZNF821, ZNF823, ZNF827, ZNF829, ZNF83, ZNF830, ZNF831, ZNF835, ZNF836, ZNF837, ZNF84, ZNF841, ZNF843, ZNF844, ZNF845, ZNF846, ZNF85, ZNF850, ZNF852, ZNF853, ZNF860, ZNF865, ZNF875, ZNF878, ZNF879, ZNF880, ZNF883, ZNF888, ZNF891, ZNF892, ZNF90, ZNF91, ZNF92, ZNF93, ZNF98, ZNF99, ZSCAN1, ZSCAN10, ZSCAN12, ZSCAN16, ZSCAN18, ZSCAN2, ZSCAN20, ZSCAN21, ZSCAN22, ZSCAN23, ZSCAN25, ZSCAN26, ZSCAN29, ZSCAN30, ZSCAN31, ZSCAN32, ZSCAN4, ZSCAN5A, ZSCAN5B, ZSCAN5C, ZSCAN9, ZUP1, ZXDA, ZXDB, ZXDC, ZZZ3
